Gene lists read by software from the paper's tables and supplementary files (Rummagene). Names were converted to human gene symbols, whatever the organism studied; row order is not kept.

Genes (28): F2, WIPF3, TRIM31, OIP5, PCLAF, CYB5B, EGLN1, TGM3, GRAMD1B, RNF186, IFT81, MID1, SLC51B, GGH, NCBP3, RDH8, FURIN, FUCA2, TF, GH2, CACNB2, CNTN1, TESC, OAS1, ZNF280A, CEACAM16, CD177, LYZL2
Column: medi-102-e36026-s005.xlsx-Sheet1-CASC15

Genes (110): SLC32A1, LUZP4, IFNK, OR5AP2, KLK1, KCNA6, SLC35B2, GAGE12F, GAB4, MED20, ADAM23, CPXM2, CT55, TGS1, UNCX, GAGE2C, KCNJ4, VPS50, ISX, FOXL2NB, HNRNPCL1, SPNS1, MPPED1, TNP1, LGALS14, NFYA, KIAA0319, BIRC7, PSG5, MYH6, GAGE2D, OR4K17, TREML2, SRF, CDK6, NMRK2, KCNIP1, GAGE2B, DPYSL5, EMILIN3, PAX3, RBM24, CFC1B, TPSG1, PSG9, CWC22, GPR83, FOXL2, RIMBP2, LAMA1, DBX1, CNTFR, CPEB1, ATRNL1, NXF2, CGGBP1, C1QL1, CAMKV, CATSPERG, ASCL4, TTYH1, FAM133B, SUV39H1, DDX25, CHD5, OR12D3, SIRT5, TRUB1, ATCAY, HOXD13, ECEL1, SULT1C4, RMC1, TJAP1, NOL7, SLC35D4, GAD2, SYT14, MYOD1, HTN1, ANKRD53, DCDC2, MPHOSPH10, C1QTNF3, RBBP8, SLC9A3, GNAT1, LGALS12, RBM19, MMP20, PRL, RPL7L1, CCKBR, MTERF1, HOXD11, MAT1A, GCGR, ADAM11, PPP2R5D, MC3R, BYSL, OARD1, CLRN1, HAPLN4, DDAH2, TBC1D7, CCDC34, HMX1, OR10S1, PIGZ
Column: medi-102-e36026-s005.xlsx-Sheet1-LINC01600

Paper: PMC10637420
